Source: Rummagene, which extracts columns of genes from supplementary tables. Genes are given as human symbols even where the study used another organism, and not in the table's order.

Genes (13): SLC9A9 UBXN7 ZBTB40 PRKCB NLK ZNF362 LZIC XPO1 VMP1 RBM5 TADA2A CALD1 SNX14
Column: ott-13-12965.nxml--Gene_Name
Caption: circRNAs, 6 were intronic circRNAs, 5 were sense-overlapping circRNAs, and 2 were antisense circRNAs. **Table 3**  The 6 Upregulated and the Top 10 Downregulated Exosomal circRNAsSNX14VMP1G090815ZBTB40XPO1RBM5LZICNLKZNF362AC004076.9SLC9A9CALD1UBXN7PRKCBTADA2A

Paper: PMC7755339
